Paper: PMC8136155
Gene lists read by software from the paper's tables and supplementary files (Rummagene). Names were converted to human gene symbols, whatever the organism studied; row order is not kept.

Column: v1.xml-Table_1-Marker
Genes (5): COL6A2 NPHS1 UMOD LRP2 SLC4A9
